Paper: PMC6442234
Gene lists read by software from the paper's tables and supplementary files (Rummagene). Names were converted to human gene symbols, whatever the organism studied; row order is not kept.

Column: mmc1.xlsx-pancreatic_cancer_somatic_panel-Gene
Caption: covering all exons of these 62 genes, which encompassed approximately a 221-kb region (Table **S1**)  Table S1List of the 62 targeted genes
Genes (60): ACVR1B ACVR2A AKT1 APC ARID1A ARID1B ATM BMPR1A BRAF BRCA1 BRCA2 BRIP1 CDK4 CDK6 CDKN2A EGFR ERBB2 FBXW7 FGFR1 GNAS HRAS JAK2 JAK3 KDM6A KDR KIT KRAS MAP2K1 MAP2K2 MAP2K4 MET MLH1 MSH2 MSH4 MYC NRAS PALB2 PBRM1 PIK3CA PIK3R3 PREX2 RAC1 RBM10 RNF43 ROBO1 ROBO2 RPA1 SETD2 SF3B1 SLIT2 SMAD3 SMAD4 SMARCA2 SMARCA4 STK11 TGFBR1 TGFBR2 TP53 TP53BP2 U2AF1

Column: mmc1.xlsx-pancreatic_cancer_somatic_panel-Ref_transcripts
Caption: covering all exons of these 62 genes, which encompassed approximately a 221-kb region (Table **S1**)  Table S1List of the 62 targeted genes
Genes (62): ACVR1B ACVR2A AKT1 APC ARID1A ARID1B ATM BMPR1A BRAF BRCA1 BRCA2 BRIP1 CDK4 CDK6 CDKN2A EGFR ERBB2 FBXW7 FGFR1 GNAS HRAS JAK2 JAK3 KDM6A KDR KIT KMT2C KMT2D KRAS MAP2K1 MAP2K2 MAP2K4 MET MLH1 MSH2 MSH4 MYC NRAS PALB2 PBRM1 PIK3CA PIK3R3 PREX2 RAC1 RBM10 RNF43 ROBO1 ROBO2 RPA1 SETD2 SF3B1 SLIT2 SMAD3 SMAD4 SMARCA2 SMARCA4 STK11 TGFBR1 TGFBR2 TP53 TP53BP2 U2AF1

Column: mmc3.xlsx-mutations_detected_in_cfDNA-Hugo_Symbol
Caption: intra-ductal papillary mucinous neoplasm (IPMN), and 16 were clinically diagnosed pancreatic cancer (CPC) (Fig. **S3**)  Table S3Mutations identified in the reference genome, plasma cfDNA and the paired tissue
Genes (31): AKT1 APC ARID1A BRAF CDKN2A ERBB2 FBXW7 FGFR1 GNAS HRAS JAK2 JAK3 KDM6A KMT2C KMT2D KRAS MAP2K4 MET NRAS PBRM1 PIK3CA ROBO1 ROBO2 SETD2 SF3B1 SMAD3 SMAD4 SMARCA4 STK11 TP53 U2AF1

Column: mmc3.xlsx-mutations_detected_in_cfDNA-ClinVar_SYM
Genes (6): APC CDKN2A HRAS KRAS STK11 TP53

Column: mmc3.xlsx-mutations_in_cfDNA_and_tissue-Gene
Genes (21): APC ARID1A BRAF CDKN2A ERBB2 FBXW7 FGFR1 GNAS KDM6A KIT KMT2D KRAS MAP2K4 MLH1 ROBO1 SETD2 SMAD4 SMARCA2 SMARCA4 STK11 TP53
